Paper: PMC11610398
Source: Rummagene, which extracts columns of genes from supplementary tables. Genes are given as human symbols even where the study used another organism, and not in the table's order.

Column: NIHMS2034061-supplement-Supplementary_Material.xlsx-Table_S1-Unnamed_2
Genes (426): KLKB1, PTPRJ, VDAC2, RELN, FGG, MUC1, RAB13, S100A6, HEXB, DSP, COL1A1, RAN, PCOLCE, VTN, FCN2, PRSS1, HNRNPL, ABI3BP, F7, MASP1, GGCT, KRT6B, LAMB1, CLU, KRT10, S100A9, KRT77, KRT78, FCN3, PSMB4, BTD, PC, NUCB1, BASP1, CAT, MYH9, FBN1, KY, KRT5, EFEMP1, SERPINB12, C8G, PLA2G7, TXN, GPX3, C7, RAB39A, PRDX1, QSOX1, ITGB1, S100A2, GDPD3, PZP, PRSS3, ARG1, CD81, TMEM200C, SERPINA4, C1QC, CPN2, PRDX4, CST6, MUC16, C1orf56, IGFBP5, DSG1, CHMP4C, GGH, AKAP12, PTPRG, CFHR1, PKM, ITIH2, C8A, F2, FGA, P4HB, CLEC3B, VWF, C9, ITIH4, SERPINF2, H4C16, NOTCH3, ITIH3, COL6A3, PLEC, PLXDC2, KRT23, RARRES2, C1QTNF3, APOF, ALDH3A1, COL5A2, PGD, KRT27, JUP, HBA2, SERPINA3, AGR3, KRT71, LCP1, YWHAG, HSPA5, COL6A1, C1QA, CAMP, SERPINA7, KRT9, ATP1A1, CALM1, CFP, ITGA2B, MBL2, CFHR5, FLG2, HBD, KPRP, ADARB1, LAMC1, FBLN1, C5, LRP1, OAF, LGALS3BP, PI16, KNG1, ATP5F1A, PIGR, KRT16, ANXA2, SDCBP, PON1, CASP14, NID1, C4B_2, PSMD2, ORM2, HSP90AB1, KRT15, LECT2, C1S, TF, SELENOP, PLG, APOC3, ANPEP, SFTPD, ACTB, HEG1, GSDMA, HGFAC, CPB2, SERPIND1, PTMA, APOA5, CFI, SERPING1, HLA-A, CD44, GAPDH, TFRC, GP1BA, UBB, HRG, EIF5A, HPX, RBP4, COLEC11, LCAT, CD5L, F13B, HP, PRDX2, KPLCE, ADAMTS13, ANGPTL6, CPN1, ORM1, BCHE, PSMB6, INHBC, HSPG2, CALML5, RAP1B, IGLL5, KRT25, PCSK9, C4BPB, PROC, TGM3, SAA2-SAA4, DBH, LDHA, B2M, COLEC10, VPS35, CCL18, ENO3, LRG1, C8B, CSN1S1, APOH, THBS4, AGT, C4BPA, THBS1, DCD, H2BC17, ANG, SERPINB4, C2, ITGB3, CDSN, HPR, TNC, JCHAIN, A1BG, MMRN1, IGFALS, CRTAC1, BLMH, APOA4, ITIH1, PRG4, IGLL1, FABP5, GC, HRNR, PTGDS, APOC1, ADIPOQ, F5, LUM, POF1B, CTSD, APOL1, KRT2, C6, CFHR4, PHB1, NT5E, F13A1, TGM1, KRT6A, PVR, HSPD1, LOC102723407, SBSN, FCGBP, CHL1, ALDH1A1, H1-4, MAN1A1, PGLYRP2, CFL1, LOC102724971, H2AC8, APOB, APOC4, GOLM1, FCGR3B, HABP2, FERMT3, MYL6, COL18A1, SERPINA5, ATRN, ACTA1, SRGN, KRT72, MYH16, POSTN, AMBP, SERPINA10, HBB, ROBO4, LYVE1, FGB, CST3, F9, HNRNPF, SHBG, CD9, ADGRF5, CFD, IGFBP4, CANX, H2AC20, CA1, SAA1, LYZ, SVEP1, KRT14, TUBA3C, AFM, ALDOA, SERPINA1, LCN2, APOM, TGFBI, GOT2, COL6A2, VASN, TMSB4X, NSA2, S100A7, TKT, MFAP4, HMCN2, CFH, SLC4A1, F8, CAVIN2, ITLN1, HSP90B1, SPP2, F10, ALDH1A3, IL1RAP, LPA, LDHB, PSMA3, GPLD1, LMAN2, PCYOX1, F11, KRT80, KRT17, LAMA2, PGK1, CNDP1, PROZ, REEP5, CSTA, OLFM1, AHSG, CETP, HMCN1, AHNAK, SELL, PFKL, F12, C1RL, STOM, CPA4, SPATA7, KRT1, KRT13, TNXB, APOD, ATP5F1B, SERPINF1, APCS, HBG1, APMAP, CDH5, NUCLEOLIN, RPS8, ALDH9A1, FETUB, SERPINA6, KRT7, HSPA8, COMP, KRT19, A2M, DSC1, APOA2, MASP2, EIF4G3, HAL, VNN1, VCAM1, SPTBN5, ALB, GSN, PSMA7, C4A, SLC25A5, FLG, CRP, SERPINA12, CA2, IGFBP3, RPS10, AZGP1, DSG2, C1R, TUBB4A, ECM1, CD14, NCCRP1, COL3A1, PEPD, DMKN, COL1A2, APOE, MINPP1, INHBE, FN1, APLP1, S100P, MUC5B, PON3, HSPE1, S100A8, APOA1, CTSG, FCN1, CP, PROS1, ENO1, PKP1, LBP, SSC5D, CSF1R, TTR, C3, OIT3, MSN, C1QB, PLTP, SPARCL1, SERPINC1, EEF1A1

Column: NIHMS2034061-supplement-Supplementary_Material.xlsx-Table_S3-Unnamed_3
Genes (672): GGCT, FBN1, GSDMA, TPM4, LAMC1, RAB7A, DSC3, KRT10, KRT17, APLP1, CDH13, IGFBP5, RAP1B, TPM3, MMRN1, PRKCSH, RAB27B, YWHAQ, ADAMTSL2, B2M, ABI1, PLEK, LIMS1, APP, ACTR3, SELP, ABI3BP, C4BPB, TNC, SPP2, APOC1, HSPB1, SFTPD, F10, APOC3, BST1, NUCB1, SERPINA10, RPS13, CALR, DSC1, TSPAN9, CCT4, ARG1, HPR, CHL1, SDCBP, EHD3, FTL, PRKAR1A, BASP1, SERPINA5, CD163, SELENOP, ARHGDIB, FCGR3A, FGL1, ATP1A1, SELL, CLTA, KRT86, COL6A2, C2, AZGP1, LPA, RARRES2, NRP1, CD82, TGM5, HMCN1, TUBB, MYH7, KPLCE, SRGN, ITGA2, KRT3, HRNR, MROH8, EMILIN2, ITIH4, DYNC1H1, VCL, CTSD, LAMA4, CD151, PROS1, GP1BA, CAP1, CLU, C4BPA, GC, CEP192, IGLL1, PDIA3, ROCK2, MAN2A1, KRT76, SLC44A1, SLC2A1, KRT16, IGF2R, KRT5, C1RL, CD36, HPX, DCTN1, KRT15, LOC102723407, COMP, H4C16, C8B, AFG3L2, SLPI, BMP1, PTPRJ, SEPTIN2, NOTCH2, VCAN, GNAQ, HSPA5, YWHAZ, C1QA, EFEMP1, SELPLG, KIAA1549, KLK11, LGALS3BP, CD109, MYH9, FBLN1, LCAT, THBS1, CXCR2, MSN, PCOLCE, RAB6B, CFHR1, LMAN2, TAGLN2, SVEP1, RHOG, VTN, FCN1, KRT19, CLTC, KRT14, LCP1, MFGE8, CD55, PTGDS, VWF, PLAT, CFI, LUM, POF1B, CD5L, C4B_2, APOA4, RNF216, KNG1, DSG2, ECPAS, RNASE4, ACTR1A, PRDX6, TLN1, IGFBP3, PLEC, IDE, HABP2, LGALS7B, CRP, FAT1, LYN, PODXL, DMBT1, FGG, SAA2, TPP2, ICAM2, TTR, APOA1, PSMA6, IGLL5, F8, APMAP, MACF1, HGFAC, TBXAS1, ITGAM, CA1, KRT6B, FCN3, OAF, HSD17B4, FGA, ENO1, CD14, HEG1, LAMA2, DCD, ITGA2B, IGFBP7, SLC44A2, HLA-DPB1, CES1, AFM, KPRP, DBH, CYFIP1, CTSC, GNA13, PTPRB, F11, PF4V1, THBS4, VASN, HSP90AA1, PPBP, CFP, COL4A2, GP9, ALDH16A1, A4GALT, C1QTNF3, FGB, TUBB4B, MYCT1, MPIG6B, FERMT3, HBA2, GSR, OVGP1, MASP1, COL2A1, SFTPB, GNB1, BIN2, GRN, HMCN2, C5, F12, SHH, CD226, HSPA8, LY6G6F, SERPINA11, COL6A3, ADAMTS13, CTSB, HLA-C, FGFBP2, C1orf56, RAN, WASF2, ANXA2, EHD1, F13B, SBSN, TMEM214, PPIA, COL15A1, COLEC11, SLC2A3, F2, ECM1, S100A8, CLIP1, F11R, CCT2, LAMB1, PRDX2, PVR, LAMP1, CPN2, SDF4, F7, CFHR4, LTBP1, APOC2, FAT4, CAT, KRT6A, ACAN, ANO6, GGH, CD9, LTF, CCL5, FLG, LCN2, IGF2, HSP90B1, DPP4, FETUB, SHBG, NID1, PGK1, PIP, TGM1, PROCR, CPN1, MUC5B, KRT24, PSMA3, TFRC, MYH2, CDSN, GPLD1, ST3GAL6, IGFBP4, F13A1, CDH23, CLEC3B, HBB, VCP, EEF1A2, FBLN5, KRT2, KRT9, MTTP, SERPINA6, TF, MASP2, ALPL, FABP5, UGGT1, DSG1, DCTN2, ITGA11, ITGB1, NOTCH3, CAPNS1, SERPINB12, CHAD, PRDX1, CLIC1, RPS5, CDH5, SERPINF2, CNDP1, ANTXR1, PDCD6IP, RAB8B, COL28A1, MUC2, SERPINC1, PTX3, APOH, S100A7, F5, RSU1, SORT1, PROZ, KRT78, INF2, IGFALS, SERPINA7, WDHD1, HLA-DRA, CD81, ADIPOQ, TUBA1C, COLEC10, PSMA1, SOD3, FSTL1, DERA, PON1, HLA-B, NOP58, ERCC6, AGT, PTPRZ1, MYL6, THBS3, CCT3, ALDOA, ICAM1, TUBA8, APOA2, LAMB2, ITIH2, MAN1A1, GANAB, FCER1G, DIAPH1, MAMDC2, ITGB2, SERPINA4, CD53, INHBC, SLC4A1, MST1, YWHAG, SERPINB3, ANGPTL6, APCS, KRT25, DSP, PPIB, ITGA6, SNAP23, IGFBP6, F9, HP, SERPINA1, LDHB, CSTA, C9, FARP1, RALA, CPQ, POSTN, CPB2, PLA2G7, COL4A1, LMNA, CRTAC1, CALML5, PKD1, BPIFB1, CFHR2, NOTCH1, CFB, PCSK9, C3, PLTP, CFHR3, PIGR, ACTN1, APOM, KRT71, PKP1, PLG, SERPING1, TMBIM1, SPTAN1, GAPDH, CHMP4A, TGFB1, TNXB, GPX1, A1BG, CFL1, VAT1, ANGPTL3, ALB, C1S, SPARCL1, KRT80, C1QB, CDH1, GGT1, LRG1, APOC4, COL1A2, LAMA5, C4A, SERPINF1, CETP, COL3A1, ERP44, COL18A1, PF4, MARCO, HSPG2, SAA4, SPTB, MUC1, COL1A1, ST6GAL1, APOD, GRB2, STX11, CD47, CILP, FCN2, BTD, GLIPR2, SERPINA3, ORM2, HYOU1, ATRN, LBP, CAPN1, RAB14, ZYX, HLA-A, KIF2A, PSMB8, AGR3, AGRN, GSTP1, SERPIND1, APOE, PTPRC, TSPAN7, BCAP31, PTTG1IP, MPO, FN1, OIT3, PFKP, HBD, TSPAN14, CORO1A, GP5, STEAP3, SAA1, GPX3, FGL2, C8A, TXNDC5, TSPAN32, FPR1, TPI1, APOB, ADGRG6, STOM, KLK7, CORO1C, TTN, ANPEP, CD37, PI16, GSN, QSOX1, FLG2, SPN, EMILIN1, ILK, P4HB, RAB5C, TGFBI, CRISP3, RAB10, MUC6, SPTBN1, KRT79, CST3, A2ML1, ORM1, PLXDC2, CAVIN2, PEAR1, KRT1, YWHAE, PRSS1, JCHAIN, ALDOC, SPARC, BCHE, GNAI2, LRP1, TFPI, NT5E, PSMB6, PRG4, TRHDE, VNN1, GNAS, CASP14, RHOA, APOA5, FCGBP, WDR1, ANGPT1, A2M, CDC42, PCYOX1, FANCM, ITIH3, PROC, GNB2, C6, C1R, RAC1, CFHR5, TNN, C7, FLNC, IL1RAP, CFD, RNASE1, TMEM212, CTSG, TGFB1I1, FLOT1, PFN1, RAC2, NID2, AHCY, FYB1, UNC13D, KLKB1, IGFBP2, B3GNT5, TUBA4A, MGAT1, PKM, SRC, SERPINE2, ADAM10, FKBP1A, CD248, S100A9, RPS14, KRT27, C8G, JUP, PON3, MBL2, ITGB3, CA4, PDIA4, C1QC, LYZ, ITGA5, FLNA, NAPA, APOF, OLA1, MATN2, TGM3, TTC21B, RAB15, FTH1, ITIH1, APOBR, AHSG, CAPZA1, MADCAM1, BSG, CNN2, SSC5D, PCSK6, COL12A1, RELN, CD59, RPS3, CD44, RBP4, KRT77, CAPZB, ALOX12B, CAMP, GP1BB, PGLYRP1, SIL1, APOL1, HRG, P2RX1, ATP5F1B, PECAM1, CP, CFH, ARRDC1, ANG, TTYH3, CCL18, OLFM4, AMBP, COL6A1, TUBB1, RHOF, FAM151A, PARVB, ANTXR2, PGLYRP2, VCAM1, VASP

Column: NIHMS2034061-supplement-Supplementary_Material.xlsx-Table_S4-Unnamed_1
Genes (53): CD151, PI16, BSG, CD36, ADAM10, HSPA8, TNC, CD9, ITGB3, VWF, STOM, H4C16, CAMP, F11R, FERMT3, TUBA4A, IGLL5, ITGA6, LAMB2, CAP1, GNAI2, ITGA2B, TUBB, SELP, SELPLG, TUBB1, SLC44A1, CD47, ANTXR2, F8, MAMDC2, MYH9, RALA, SLC44A2, PPBP, TUBA8, FLNA, TLN1, TSPAN14, APOC3, HLA-A, GNB1, JUP, PLXDC2, CAVIN2, CFL1, CPN2, FABP5, VAT1, ITGA2, PLTP, ITGB1, SERPINB12
